Paper: PMC13532064
Gene lists read by software from the paper's tables and supplementary files (Rummagene). Names were converted to human gene symbols, whatever the organism studied; row order is not kept.

Column: PSP4-15-e70329-s002.xlsx-SOAT2-only-HepG2_cells-B2_ATO_EZE_ATO_AND_EZE
Genes (50): ACY3 ADGRG1 ANO9 APOC3 ARG1 ARHGAP33 CCDC92 CDC42EP4 CDK10 CEBPA CISH DLG4 DNM1 DNMT3L FAM107A FNDC10 G6PC1 GNAT1 HDAC5 HSD17B14 ICOSLG IGSF23 ITGA2B KLC4 KRABD2 LDHD MAB21L2 MAB21L4 MINDY1 MPND NFE2 OLFM2 P2RY2 PALM PCSK4 PRDM16 PRKAG3 RHBDL1 RILPL2 SLC25A45 SMIM24 SNED1 ST8SIA3 SYNE3 TMEM150B TRO TRPM2 TTBK1 VSTM5 WBP1

Column: PSP4-15-e70329-s002.xlsx-SOAT2-only-HepG2_cells-B3_ATO_EZE_ATO_AND_NOT_EZE
Genes (23): AHNAK CDKN1A CLBA1 CYLD FGL1 GK LBR LMBRD2 LONRF1 PIM1 PRADC1 RAB3B SELENOI SLC51B SNX11 SOCS3 TGFBR1 TRIM69 TST TUBA1A UBASH3B XBP1 ZNF699

Column: PSP4-15-e70329-s002.xlsx-SOAT2-only-HepG2_cells-B4_ATO_EZE_ATO
Genes (332): ABAT ABHD2 ABHD4 ACAT2 ACLY ACOT1 ACSBG1 ACSL1 ACSL3 ACSL4 ACSS2 ACSS3 AGR2 AK7 ALDOC ALKBH6 ALOX12B ANGPTL8 AP1M2 APBB1 APOA4 AQP7 ARHGEF40 ATF4 ATOSA BICDL1 BLOC1S3 BMAL1 BORCS6 BRICD5 C1orf116 C6orf89 CAAP1 CACNB1 CAMK4 CAPN12 CCDC152 CCN2 CCNG2 CDHR1 CDK2AP2 CDKN2D CENPI CHP2 CIC CLCN6 COL2A1 CPT1A CRACR2A CRB3 CRYZL2P-SEC16B CSKMT CYB5B CYP19A1 CYP4F11 CYP4F2 CYTH2 DBI DCAF11 DENND10 DENND3 DENND6B DHCR24 DHCR7 DNAAF9 DOCK9 DPYSL2 DVL2 ECH1 ELF4 ELOVL5 ELOVL6 ENSA EPB41L5 EPG5 ERG28 ERN2 EXOSC8 FABP1 FADS1 FADS2 FAM111A FAM117A FAM153A FASN FDFT1 FDPS FGFBP3 FLVCR1 FRK FRMD8 FSD1L FZD4 GALM GCAT GGPS1 GGT7 GM2A GNE GPR20 GRID2IP GSTT2 H2AC6 HEPHL1 HES6 HFE HMGCR HMGCS1 HMGCS2 HMMR HSD17B12 HSD17B7 HSH2D IDH1 IDI1 IDUA IGSF8 IL17B IL21R IL6ST INO80C ISY1 ITIH1 KIF12 KIF3C KIFC3 KLF7 KLHL2 KLHL21 KLHL24 KLHL26 LAMC3 LBHD1 LCAT LDLR LGALSL LIPA LIPG LPAR5 LPIN1 LRCH4 LRP8 LRRC17 LSS LTBP2 MAP1B MAP3K3 MED31 MEX3B MFGE8 MFSD11 MISP MMAB MMUT MOSPD2 MOSPD3 MPC1 MPC2 MPP7 MPV17L2 MPZL1 MRPL49 MSMO1 MSRB1 MTHFR MVD MVK NAMPT NBEAL1 NDRG2 NEK10 NEK8 NIPSNAP3B NPC1 NPC1L1 NPPA NRDC NSUN4 NUAK2 ORAI3 OSM PANK1 PANK3 PAOX PAQR9 PBXIP1 PCDHGB6 PCK1 PCLO PCOLCE PCSK9 PCYOX1L PCYT2 PDGFRB PEG10 PER3 PFKFB1 PFKFB2 PFKFB4 PGD PGRMC1 PHF11 PHTF1 PI4K2A PIK3IP1 PIK3R3 PIKFYVE PIP4P1 PLA2G3 PLCD1 PLCG2 PNPLA3 PNPLA8 PODXL POMT2 PPARD PPIAP60 PPM1K PPP6R2 PRELID3A PRR15 PRR36 PRUNE2 PYM1 QPCTL QPRT QRICH2 RAB36 RAB40C RAB4B RADX RBCK1 RBM47 RDH11 RND2 RNF168 RNF223 RPGRIP1 RPL3L SASH1 SC5D SCART1 SCD SCML1 SEC16B SERPINA6 SESN3 SGK2 SH2D3C SIRT2 SKAP2 SLA2 SLC12A4 SLC16A11 SLC16A13 SLC25A23 SLC25A36 SLC26A1 SLC26A6 SLC27A1 SLC29A2 SLC38A10 SLC39A8 SLC50A1 SLC66A3 SLC6A2 SLC71A1 SLCO4C1 SMAD7 SMIM29 SMPD1 SNAI3 SNX33 SPIRE2 SQLE SREBF2 SRF SRY SSH2 STARD4 STXBP1 SYNE4 TAB3 TACC2 TATDN3 TBC1D17 TDRKH TET1 TEX9 TF TLCD1 TM7SF2 TMBIM1 TMEM135 TMEM139 TMEM170B TMEM41B TMPRSS9 TNFRSF10A TNFSF9 TNIK TOM1L2 TP53INP1 TP53INP2 TRAPPC6A TRIM11 TRIM17 TRPV2 TTI2 TTLL5 TUBB2B UBE2H UCP2 ULK1 UNC13D UQCC3 VASH2 VASN VAV3 VWF WBP2 WIPI1 WWTR1 YPEL2 ZC3H12A ZNF132 ZNF165 ZNF487 ZNF584 ZNF789 ZNHIT2 ZSWIM4

Column: PSP4-15-e70329-s002.xlsx-SOAT2-only-HepG2_cells-B6_ATO_EZE_EZE
Genes (17): BCAT2 C20orf204 CCDC183 COL6A1 CYGB CYP1A1 GAL3ST1 HEPACAM HPN LDLRAD1 LHPP LIN37 MT2A NUMBL PTGDR2 SLC22A7 SSC4D

Column: PSP4-15-e70329-s002.xlsx-SOAT2-only-HepG2_cells-B8_ATO_EZE_ATO_OR_EZE
Genes (49): ACAP1 ADGRF3 APOA2 APOA5 ATOSB BMF CCDC32 CHAD CIDEC CIMIP2A COL9A3 CROCC2 CYP51A1 DIPK1B DLK1 DPEP2 ENO3 EPPK1 EVPL GRB7 HABP4 HDGFL2 HEXIM1 IL17RE JSRP1 KLB LMNA LMTK3 MAF MOGAT1 MROH2A MT1G MXRA8 NOL3 NUDT8 NYNRIN PGF PGP PPP1R3G PRDX5 PRXL2A RNASE7 SERGEF SLC25A35 SUOX TMEM198 TMEM53 TMT1A ZNF517

Column: PSP4-15-e70329-s002.xlsx-SOAT2-only-HepG2_cells-B9_ATO_EZE_NOT_ATO_OR_EZE
Genes (139): ABCC4 ABI2 ABLIM1 ABR AKNA AMIGO1 ARIH2 BFAR BICC1 BIRC5 BRAP BUB1 BUB1B BZW2 C1orf216 C21orf58 C6orf132 CCDC138 CCDC15 CCNB2 CCNE2 CD83 CDC45 CDCA2 CDK5R1 CENPA CENPF CENPK CENPL CHRFAM7A CIT CLSPN CNOT9 CPAP CRYBG1 CTDSPL2 DDX31 DTL ELAVL1 ENAH EPB41L2 EXOSC9 EZH2 FAM161A FANCD2 FANCM FARSB FBXO43 FERRY3 FIGNL1 FIRRM FKBP5 FOXM1 GAREM2 GFI1 GTF2H1 GTSE1 HJURP HLTF HSPA14 INTS7 IQCB1 KCNF1 KIAA0753 KIAA1549 KIF15 KIF23 KNSTRN LRR1 LRRCC1 LTO1 MBTD1 MCM5 MCM7 MELK MICAL2 MKI67 MRE11 MTERF3 NCBP1 NPAT NUP88 ORC5 P2RX5 PIGBOS1 PLK1 PMS2 PNO1 PNPT1 POLA1 POLD3 PRKDC PRPS2 PSIP1 PTDSS1 RAD18 RAD51AP1 RAP1GDS1 RBBP8 RFC5 SDAD1 SETD7 SGO1 SKA3 SLC17A3 SLC7A2 SLF1 SMC6 SMG1 SMOX SPECC1 SRPK1 STON2 TBC1D31 TGS1 TIGD1 TIPIN TNFAIP8 TOPBP1 TRIP13 TXLNG UBIAD1 UNC5B USP37 UTP11 UTP14A UTP15 WARS2 ZBTB11 ZC3H8 ZDHHC14 ZDHHC23 ZNF256 ZNF347 ZNF43 ZNF567 ZNF598 ZNF614 ZWINT

Column: PSP4-15-e70329-s002.xlsx-SOAT2-only-HepG2_cells-B11_ATO_EZE_NOT_EZE
Genes (270): ACSL5 AKAP11 AKAP6 ALKBH8 ANKEF1 ANLN APLF ARAP2 ARHGAP11A ARL6IP6 ARMC1 ARRDC4 ASF1A ASPM ATE1 ATP2B1 AZIN1 BAZ1A BCAT1 BCL2 BCL2L13 BEND7 BICD1 BLTP3A BRWD1 BZW1 CALM2 CCNA2 CCNT1 CCP110 CDC6 CDCA8 CDK17 CENPE CENPU CEP120 CEP44 CHMP4C CLASP2 CLCF1 CLDN1 CNST CNTRL COPS2 COPS3 DBF4 DCLRE1A DCUN1D4 DDX21 DDX50 DEPDC1 DESI2 DHX36 DIAPH3 DLGAP5 DOP1B E2F8 ECT2 EGR3 EIF3J EIF4G2 ELAC1 ERBIN ERN1 ERRFI1 ESCO2 ETF1 EXOC6 FAM135A FKTN FOS FOXA3 FUT1 GARS1 GCLC GEN1 GFM2 GFOD1 GLRX2 GPBP1 GPR153 GRK3 GRPEL2 GSKIP GSTCD HAT1 HELB HES1 HIC1 HLCS HMGB2 HNF4G HSF2 ICAM1 IFIT5 IFRD1 INAFM1 INAFM2 IQGAP3 IRAK2 ITPRIP JMY KCTD5 KDM7A KDSR KIF14 KIF20B KIF24 KIF26B KIF2A KLF10 KLHL23 KLHL5 KPNA4 KRAS KYNU LCORL LMO4 MAP1LC3B MAPK8IP1 MAPKAPK5 MCL1 METTL15 METTL4 MIER3 MMS22L MRPS6 MSH2 MTBP MTCL2 MUTYH NAA16 NAB1 NAB2 NCAPG NCAPH NCOA7 NDC80 NEDD4 NEMP1 NFE2L2 NFKB1 NFKB2 NIFK NIPAL2 NKX2-5 NOL11 NR3C1 NUDCD1 NUSAP1 OGFOD1 PARD3 PARD6B PBX3 PCK2 PCMTD2 PDRG1 PHC2 PHLPP2 PHTF2 PIBF1 PIK3CA PKD2 PLCB1 PLSCR1 POC1A POLR1E PPM1D PPP1R15B PPP2CA PRC1 PRIM2 PRKAA2 PRKACB PTER RAB27A RAB33B RAB3IP RAD21 RAE1 RASSF8 RCHY1 RELB RHNO1 RIF1 RLIM RNASEH2B RNF138 ROCK2 RPAP3 RRM2 RRN3 RTTN RWDD2B SBDS SEL1L3 SERTAD1 SFMBT1 SINHCAF SIX4 SLAIN1 SLC10A5 SLC25A32 SLC38A1 SLC38A2 SLC4A7 SLC7A11 SMIM13 SNRNP48 SOCS4 SOCS6 SP4 SPAG5 SPDL1 SPIRE1 STAG2 STEAP1 STEAP2 STIL STK17A SYNE2 TASOR2 TCEA1 THAP12 TIGD2 TIMM9 TIMP1 TLCD5 TMEM268 TMX4 TNPO1 TP53BP2 TRIB1 TRIM23 TRUB1 TSN TTC33 TUFT1 TXNIP TXNL4B TXNRD1 UGT2B7 USP12 UTP23 VPS26A VRK1 WWC3 YAF2 YPEL5 ZC3H12C ZFAND1 ZFP69B ZFP90 ZGRF1 ZNF107 ZNF134 ZNF140 ZNF146 ZNF260 ZNF273 ZNF416 ZNF451 ZNF501 ZNF568 ZNF641 ZNF644 ZNF711 ZNF853 ZRANB1 ZRANB3

Column: PSP4-15-e70329-s002.xlsx-SOAT2-only-HepG2_cells-B12_ATO_EZE_ATO_OR_NOT_EZE
Genes (32): ALPK2 BTG1 CEP57L1 CHRNG EGR2 EGR4 FAAH2 FSTL4 GMEB2 IKZF2 KDM6A NRCAM P2RY11 PCCA PCM1 PHF2 PRSS8 RPS6KA5 RUNDC3B SCN8A SCYL3 SLC1A2 SLC1A4 SOAT1 STOX1 STUM TMEM67 TRIB3 ZBTB1 ZNF425 ZNF518A ZNF610

Column: PSP4-15-e70329-s002.xlsx-SOAT2-only-HepG2_cells-B13_ATO_EZE_NOT_ATO
Genes (54): AK2 ARSD B4GALNT3 CBARP CDC20 CEP152 CHTF18 CILP2 CNNM1 COCH DISC1 DPH2 EXOSC5 FBF1 FYN IL6R ISM2 ITPKA ITPRIPL1 KISS1R KLF15 LOX LRIG3 MRTO4 MYLIP NAT10 NMNAT3 PLIN2 POLE POLR1G PRKCE PSD3 PUS7 PWP2 QSOX2 RECQL4 RNF144A RRP12 SAPCD2 SH2D2A SH3BP4 SHQ1 SLC19A3 SLC2A1 SLCO4A1 STRIP2 TELO2 TERT TONSL TRAIP TRMT61A TUB UNC93A YAP1

Column: PSP4-15-e70329-s002.xlsx-SOAT2-only-HepG2_cells-B14_ATO_EZE_NOT_ATO_OR_EZE
Genes (5): CARD14 GPR146 MPPED1 SLC25A47 TAFA5

Column: PSP4-15-e70329-s002.xlsx-SOAT2-only-HepG2_cells-B15_ATO_EZE_NOT_ATO_AND_EZE
Genes (352): AASDHPPT ABTB3 AEN AGPAT5 AHCTF1 AIRIM AJUBA AKAP12 AKR1B1 ANXA3 ARIH1 ARK2N ARL14EP ASF1B ATAD2 ATAD5 ATP13A3 AUNIP BAG2 BIRC3 BLM BLOC1S5 BMAL2 BRCA1 BRCA2 BRIP1 BRIX1 C12orf75 C4orf46 C5orf34 CCDC50 CDC25A CDCA4 CDCA5 CDCA7 CDCA7L CDK1 CDK2 CEBPZ CENPM CENPN CENPQ CEP20 CEP78 CERS6 CHAF1A CHAF1B CHEK1 CIP2A CMC2 CRCP CREB5 CSRNP1 CSRP1 CTNNAL1 CWF19L1 CXCL8 DCUN1D5 DDIAS DDX10 DDX18 DEK DEPDC1B DHFR DHX15 DIS3L DNA2 DONSON DPY19L1 DSCC1 DSN1 DTYMK DUS4L DUSP5 DUT E2F1 E2F2 E2F3 E2F7 EHD4 EIF2S1 EIF3M EIF4A3 EIF5 EPHA2 ESPL1 EVA1A EXO1 EXOSC2 EXOSC6 F2RL1 FAF1 FAM107B FAM111B FANCB FANCE FANCI FASTKD2 FJX1 FZD3 GART GATC GBP2 GEMIN2 GEMIN5 GINS1 GINS2 GINS3 GINS4 GJC1 GLRX3 GLS GMNN GNPNAT1 GPRIN1 GRK6 GTF2H3 H1-5 H2AZ1 HAUS2 HAUS3 HAUS4 HAUS6 HEATR1 HELLS HIBADH HOMER1 HUNK IL27RA ILKAP IPO11 IPO5 ITGA2 KATNB1 KIF11 KIF18A KIF18B KIF22 KIF4A KNTC1 KREMEN2 LHFPL2 LIMK2 LIN9 LRP12 LRPPRC LSG1 LSM11 MAD2L1 MAP3K14 MAP3K20 MATN3 MBD4 MCM10 MCM2 MCM3 MCM4 MCM6 MCM8 MCMBP METTL5 METTL6 MGME1 MIOS MND1 MRPL15 MSH6 MTAP MTHFD1L MTMR6 MYBL2 MYL12B NAE1 NCAPD3 NCAPG2 NCAPH2 NDC1 NEIL3 NFKBIE NFXL1 NOC3L NOCT NR1D2 NSUN2 NSUN5 NUF2 NUFIP1 NUP107 NUP133 NUP155 NUP43 NUP93 ODC1 OIP5 ORAI2 ORC1 ORC6 OXTR PA2G4 PAICS PAK1IP1 PALS2 PAM PAQR3 PAQR5 PARPBP PAWR PBK PCGF6 PCLAF PCNA PGM2 PHF19 PIM3 PIMREG PITHD1 PKMYT1 PM20D2 POLA2 POLE2 POLE3 POLQ POLR2D POLR3K PRIM1 PRMT3 PRTG QTRT2 RAB3IL1 RACGAP1 RAD1 RAD51 RAD54B RANGAP1 RBL1 RBM18 RBM38 RCC2 RFC3 RFC4 RFWD3 RHOBTB3 RIPPLY3 RMI1 RMI2 RNASEH2A RNF114 RPA1 RPF2 RPIA RPP14 RPP30 RRM1 RRP1B RTKN2 RTN4IP1 SACS SDC4 SERPINE2 SGMS2 SGO2 SH3RF1 SHCBP1 SIK1 SLBP SLC18B1 SLC25A38 SLC27A2 SLC35F2 SLC35G2 SLC49A4 SLC51A SMC2 SMC4 SMCHD1 SMNDC1 SPC24 SPRED1 SRSF7 STK32C STMN1 STXBP5L TACC3 TAF1D TCP1 TFAM TFB2M THADA THOC1 TK1 TMEM170A TMEM185B TMEM237 TMPO TOP2A TOP3A TPX2 TRAF3 TRNT1 TSEN15 TSTD2 TTK TTL TXNRD3 UBA2 UBLCP1 UBR7 UCHL5 UHRF2 UNG URB2 UROS USP1 UTP18 UTP20 VGF VMA21 WDHD1 WDR12 WDR3 WDR35 WDR36 WDR5 WDR62 WDR76 WEE1 WRN WTIP WWC1 XRCC2 XRCC3 YBX3 YRDC ZDHHC2 ZFP30 ZIK1 ZMYND19 ZNF26 ZNF367 ZNF48 ZNF530 ZNF551 ZNF562 ZNF620 ZNF639 ZNF695 ZNF697 ZNF714 ZNF724 ZNF770 ZNF850 ZWILCH

Column: PSP4-15-e70329-s002.xlsx-Lliver_biopsies-B2_SIM_EZE_SIM_AND_EZE
Genes (66): ABHD12B ACAT2 ACLY ACSS2 ADPRH AK7 APBB1IP BICDL1 C8orf88 CA12 CCR4 CHD9NB CLIP4 CNR1 COL17A1 CREB3L1 DHCR24 DPP6 FABP1 FDFT1 FGF10 GABRD GBP3 GRIN2A GSG1L HMGCR HMGCS1 HTRA1 ISG20 KRT18 KRT8 LAMC2 LIF LIPM LSS MAMSTR MDFIC MSI1 MVD MYT1 NEK8 NSDHL NSG1 ORMDL2 PCDHB11 PDGFRL PDIA6 PIP5KL1 PSAPL1 RAB38 SERPINB8 SFN SHISA3 SLC35C1 SMPD3 SPAG4 SPOCK2 SPRYD3 TGM2 TLCD1 TMEM255A TMEM97 TNFRSF9 TRABD2A WNT10A ZNG1A

Column: PSP4-15-e70329-s002.xlsx-Lliver_biopsies-B3_SIM_EZE_SIM_AND_NOT_EZE
Genes (7): GADD45B INHBE PRKCE SERPINE1 SGK1 STMND1 TMEM154

Column: PSP4-15-e70329-s002.xlsx-Lliver_biopsies-B4_SIM_EZE_SIM
Genes (24): ALDOC AVPR1A BBOF1 CETN2 CYP51A1 DERL3 DHCR7 EBP ERG28 FAM131B FDPS HSD17B12 IDI1 LDLRAD1 LGALS4 MAPK4 MSMO1 PCOLCE RAB33A RDH11 SACK1G SMKR1 SQLE TM7SF2

Column: PSP4-15-e70329-s002.xlsx-Lliver_biopsies-B6_SIM_EZE_EZE
Genes (5): CADPS NALF2 SEMA7A TMEM108 USP51

Column: PSP4-15-e70329-s002.xlsx-Lliver_biopsies-B7_SIM_EZE_SIM_OR_EZE_AND_NOT_SIM_AND_EZE
Genes (9): ANKK1 ARTN CALY CCDC73 DUSP9 MIOX MKRN2OS NPIPB2 STX19

Column: PSP4-15-e70329-s002.xlsx-Lliver_biopsies-B8_SIM_EZE_SIM_OR_EZE
Genes (6): PLCH2 PRSS21 SMIM32 SPATA17 SSTR5 ZCCHC12

Column: PSP4-15-e70329-s002.xlsx-Lliver_biopsies-B9_SIM_EZE_NOT_SIM_AND_EZE
Genes (58): ADI1 ADK AKR1D1 ASS1 C1orf21 CEP57 CKAP2L CLCN5 CLTRN CNDP1 CXorf66 CYP2E1 CYP4F11 DCXR DECR1 DGKB DHX35 DNAJC25 EMC7 FAM194C FAXDC2 FMO3 GOLGA6A GRHPR GUCY2C HADH HIBADH HOMER2 ICAM3 IL20RB IL6R KCNN2 KNL1 LMX1A MAN1C1 MCCC1 MRPL10 NBPF14 NHEJ1 NR1I2 NTN1 OVGP1 PAK1 PHB2 PLCG2 PRDX6 REPS1 RMP24 RNF130 SEPTIN4 SIK3 SLC22A10 SYNE3 UBE2V1 UNC93A UPB1 ZHX3 ZNF23

Column: PSP4-15-e70329-s002.xlsx-Lliver_biopsies-B10_SIM_EZE_NOT_SIM_OR_EZE_OR_SIM_AND_EZE
Genes (6): CXCL14 NEXMIF RGN SIPA1L2 TVP23A ZNF28

Column: PSP4-15-e70329-s002.xlsx-Lliver_biopsies-B11_SIM_EZE_NOT_EZE
Genes (21): ACP6 ADGRG7 AGMAT AK4 CRYM DGAT2 ECHS1 ENO3 FANCC MSRA PDK2 PI4K2B PRKAG2 RCL1 RNF125 SAMD4A SDS SH3BP2 SLC22A9 SLC25A42 ZNF385D

Column: PSP4-15-e70329-s002.xlsx-Lliver_biopsies-B12_SIM_EZE_SIM_OR_NOT_EZE
Genes (14): BMP3 CLYBL JAKMIP2 KIF6 LNX1 LRRN2 LRRN4 NOL4 PRG4 RAET1E RSPO1 SERTM1 SPRR2F UPK3B

Column: PSP4-15-e70329-s002.xlsx-Lliver_biopsies-B13_SIM_EZE_NOT_SIM
Genes (50): AASS ABCG1 ACOT6 AHCY AZGP1 BCHE C11orf65 CNIH3 CYP46A1 DEPDC4 EBPL FOLH1 FOXO4 GCAT GCDH GFOD1 GJC3 GNMT GPAT3 GPHRB GSTZ1 GVQW3 KCNIP2 LRIT3 MRPL37 PAGE5 PGBD4 POU6F2 RASL10B RHBG SCN9A SEMA6C SH3PXD2A SLC23A2 SLC5A12 SLCO1A2 SPTBN4 SREBF1 SULT1A1 TMCO6 TMEM120A TRABD2B TSTD1 TTC38 ZNF222 ZNF256 ZNF284 ZNF285 ZNF69 ZNF773

Column: PSP4-15-e70329-s002.xlsx-Lliver_biopsies-B14_SIM_EZE_NOT_SIM_OR_EZE
Genes (9): CILP2 DDT HES1 HHEX HTR4 SLC7A11 TMT1B ULBP3 ZNF3

Column: PSP4-15-e70329-s002.xlsx-Lliver_biopsies-B15_SIM_EZE_NOT_SIM_AND_EZE
Genes (69): AARSD1 ANGPTL3 APOM ARHGAP10 ARID3C ARK2C ARMC12 ASB9 ASPG BCKDHB C8orf82 C9orf43 CA14 CFAP70 CHRNA7 CLRN3 CYP2D6 CYP3A5 CYP4F12 CYP4F3 DNA2 DYNLT5 ENPP3 FAM78B FBLL1 GLYCTK GPT GPT2 GRHL1 HCN3 HOGA1 HSBP1L1 HSD3B2 IDO2 LDHD LPIN3 MACROD1 MPV17L MRPL38 MTARC1 NAPSA NPIPB5 NT5DC3 OXER1 PCP2 PLD6 PON3 POU5F1 PPP1R1A RBM33 RIDA SAXO4 SCGB2B2 SLC16A12 SLC25A27 SLC6A16 SPSB3 SULT1A2 TAF10 TTC36 UROC1 VXN ZDHHC11 ZDHHC11B ZDHHC19 ZFP1 ZNF485 ZNF717 ZNF814
